Paper: PMC7582359
Source: Rummagene, which extracts columns of genes from supplementary tables. Genes are given as human symbols even where the study used another organism, and not in the table's order.

Column: ijms-21-07113.nxml--Gene
Genes (5): GBA1, LRRK2, OPA1, PARK7, SNCA
